Source: Rummagene, which extracts columns of genes from supplementary tables. Genes are given as human symbols even where the study used another organism, and not in the table's order.

Genes (1915): AAK1, AASDH, AASDHPPT, ABCA1, ABCB10, ABCE1, ABHD13, ABHD3, ABI1, ABL1, ABL2, ACAP2, ACBD3, ACER2, ACSL3, ACTR2, ACTR3, ACVR1, ADAM10, ADAM17, ADAM21, ADAM9, ADAR, ADAT1, ADNP, ADNP2, AEBP2, AFF1, AFF3, AFF4, AFTPH, AGFG1, AGGF1, AGPAT5, AGPS, AHCTF1, AHCYL2, AHNAK, AHR, AIRIM, AK7, AKAP10, AKAP11, AKAP12, AKAP13, AKAP6, AKAP9, AKIRIN1, ALG10, ALG10B, ALG11, ALKBH8, ALMS1, ALOX12, ALS2, AMIGO1, ANAPC1, ANKAR, ANKFY1, ANKHD1, ANKHD1-EIF4EBP3, ANKIB1, ANKRA2, ANKRD11, ANKRD12, ANKRD13C, ANKRD17, ANKRD26, ANKRD28, ANKRD31, ANKRD36, ANKRD36B, ANKRD40, ANKRD42, ANKRD50, ANKRD6, ANO6, AP1AR, AP2B1, AP3B1, AP3M1, AP4E1, APAF1, APC, API5, APPBP2, APPL1, APPL2, AQR, ARB2A, ARCN1, ARF4, ARFGAP3, ARFGEF2, ARHGAP12, ARHGAP21, ARHGAP29, ARHGAP32, ARHGAP42, ARHGAP5, ARHGEF12, ARID1A, ARID1B, ARID2, ARID4A, ARID4B, ARIH1, ARK2N, ARL1, ARL10, ARL13B, ARL5A, ARL5B, ARL6, ARL8B, ARMC8, ARMCX5, ARRDC3, ARSK, ASB14, ASB7, ASCC1, ASCC3, ASH1L, ASNSD1, ASXL2, ATAD1, ATAD2B, ATE1, ATF1, ATF2, ATF6, ATF7, ATF7IP, ATG2B, ATG4C, ATL3, ATM, ATP11A, ATP11B, ATP13A3, ATP2B1, ATP2B4, ATP2C1, ATP6AP2, ATP6V0A2, ATP6V1A, ATP7A, ATP8B1, ATP9A, ATP9B, ATR, ATRX, ATXN1, ATXN1L, ATXN7, AVL9, B3GNT2, B4GALT6, BACH1, BAG5, BARD1, BAZ1A, BAZ1B, BAZ2A, BAZ2B, BBS10, BBS9, BBX, BCL2L11, BCLAF1, BCOR, BDP1, BHLHA15, BIRC2, BIRC6, BLTP1, BLTP3A, BLTP3B, BLZF1, BMI1, BMP2K, BMPR1A, BMPR2, BPTF, BRAF, BRCA2, BRCC3, BRD10, BRD2, BRD3, BRMS1L, BROX, BRPF3, BRWD1, BRWD3, BTAF1, BTBD1, BTBD3, BTBD7, BTBD8, C10orf95, C11orf42, C11orf58, C1GALT1C1, C1QL3, C2CD3, C2orf69, C3orf38, C5orf15, C5orf22, C5orf24, CAB39, CALM2, CALU, CAMK1D, CAMSAP1, CAND1, CANX, CAP1, CAPN7, CAPRIN1, CAPZA2, CARD8, CASD1, CASP8AP2, CBL, CBLL1, CCAR1, CCDC121, CCDC126, CCDC18, CCDC47, CCDC50, CCDC7, CCDC82, CCDC88A, CCDC91, CCNDBP1, CCNG1, CCNI, CCNT1, CCNT2, CCP110, CCPG1, CD2AP, CD46, CD82, CDC14A, CDC27, CDC42BPA, CDC42BPB, CDC5L, CDC73, CDK12, CDK14, CDK17, CDK19, CDK8, CDKL5, CDKN2AIP, CDV3, CDYL2, CEBPZ, CEP104, CEP120, CEP135, CEP170, CEP192, CEP290, CEP350, CEP44, CEP63, CEP76, CEP97, CGGBP1, CHD1, CHD2, CHD6, CHD8, CHD9, CHM, CHMP1B, CHMP2B, CHMP5, CHUK, CIC, CLASP1, CLASP2, CLCN3, CLCN4, CLDN20, CLINT1, CLIP1, CLOCK, CLTC, CNN3, CNOT1, CNOT6L, CNOT7, CNTF, CNTRL, COG3, COG6, COL27A1, COMMD10, COMMD3-BMI1, COPA, COPB1, COPB2, COPS2, COPS4, COX15, CPEB2, CPEB4, CPNE8, CPSF2, CPSF6, CREB1, CREBBP, CREBZF, CRHR1, CRK, CRKL, CRY1, CSDE1, CSNK1A1, CSNK1G3, CSRNP3, CSTF2T, CTDSPL2, CTNNB1, CTNND1, CTR9, CUL2, CUL4A, CUL4B, CUL5, CWC22, CWF19L2, CXXC4, CYB5R4, CYB5R5, CYFIP1, DAAM1, DAZAP2, DCAF10, DCAF12, DCAF16, DCAF17, DCBLD1, DCK, DCLRE1A, DCP1A, DCTN4, DCUN1D1, DDHD2, DDI2, DDR2, DDX17, DDX18, DDX21, DDX3X, DDX42, DDX46, DDX47, DDX52, DDX59, DDX6, DEGS1, DENND1B, DENND2C, DENND4A, DENND4C, DENND5B, DEPDC4, DGKH, DHX15, DHX29, DHX36, DHX8, DHX9, DIAPH2, DICER1, DIDO1, DIP2A, DIP2B, DIS3, DIS3L, DLD, DLEU7, DLG1, DMXL1, DMXL2, DNAAF2, DNAJB14, DNAJB7, DNAJC13, DNAJC27, DNAJC3, DOCK4, DOCK5, DOCK7, DPP8, DPY19L1, DPY19L3, DR1, DRD5, DSC2, DSG2, DSP, DST, DTWD2, DUSP11, DYM, DYNC1I2, DYNC1LI1, DYNC1LI2, DYNLL2, DYNLT3, DYRK1A, EAF1, EBLN2, EDEM3, EEA1, EEF2K, EFCAB7, EGFR, EGLN1, EHD4, EIF1AX, EIF2AK2, EIF2AK3, EIF2S1, EIF3A, EIF3C, EIF3CL, EIF3J, EIF4A2, EIF4G2, EIF4G3, EIF5A2, ELF1, ELF2, ELK4, ELOVL5, ELP4, EME2, EML4, ENOX2, ENPP4, ENTPD4, ENTPD7, EP300, EP400, EPC1, EPC2, EPG5, EPM2AIP1, EPS15L1, EPS8, ERAP1, ERC1, ERCC4, ERCC6, ERGIC2, ERI1, ERLEC1, ERN1, ERV3-1, ESCO1, ESF1, ESYT2, ETNK1, ETV3, EVI5, EXOC2, EXOC5, EXOC6, EXOC6B, EXOC8, EYA3, FAABTP, FAM114A2, FAM120C, FAM135A, FAM13B, FAM161B, FAM168A, FAM186A, FAM199X, FAM76B, FAN1, FASTKD2, FASTKD5, FAT1, FBXL14, FBXL17, FBXL3, FBXO11, FBXO28, FBXO30, FBXO34, FBXO38, FBXO48, FBXO5, FBXO9, FBXW11, FBXW2, FBXW8, FCHO2, FEM1B, FER, FGD6, FICD, FIGN, FIP1L1, FKBP14, FKBP5, FKTN, FLG, FLG2, FNBP1L, FNDC3A, FNDC3B, FNDC9, FNIP1, FNIP2, FOXJ3, FOXN2, FOXN3, FOXO3, FOXO3B, FPGT, FPGT-TNNI3K, FRK, FRMD3, FRMPD2, FRRS1, FRS2, FRYL, FSD1L, FTO, FUBP1, FUBP3, FYCO1, FYTTD1, G2E3, G3BP1, G3BP2, GAB1, GAB2, GABPA, GABRR2, GAL3ST2, GALNT1, GAN, GANC, GAPDHS, GAPVD1, GART, GAS2L3, GATAD2B, GCC2, GCNT4, GDF7, GDI2, GEMIN5, GFM1, GFM2, GFPT1, GIGYF2, GK3, GK5, GLCCI1, GLCE, GLUD2, GMCL1, GMEB1, GMFB, GNA11, GNAI3, GNAQ, GNL3L, GNRHR, GOLGA4, GOLGB1, GOLIM4, GOLPH3, GON4L, GOPC, GORAB, GPATCH2, GPATCH8, GPHRB, GPM6B, GPR135, GPR157, GPR75, GPRASP3, GPRIN3, GREB1L, GSK3B, GTF2A1, GTF2H1, GTF2H3, GTF2I, GTF3C3, GTF3C4, GTPBP8, GUF1, GXYLT1, GYG1, GZF1, HACE1, HAUS6, HCFC2, HDAC4, HEATR1, HEATR3, HEATR5A, HEATR5B, HECTD1, HECTD2, HELB, HELZ, HERC1, HERC2, HERC3, HFE, HIP1, HIPK1, HIPK2, HIPK3, HIVEP1, HIVEP2, HMBOX1, HMG20A, HMGXB4, HNF4G, HNRNPA2B1, HNRNPH2, HNRNPK, HOMER1, HOOK3, HP1BP3, HS2ST1, HS3ST3B1, HSPA13, HSPA4L, HSPA8, HSPA9, HUS1, HUWE1, HYCC1, HYCC2, IDE, IFT70A, IFT70B, IGF2R, IKZF4, IKZF5, IL6ST, IMPACT, IMPG1, IMPG2, ING3, INO80, INO80D, INTS2, INTS7, IPMK, IPO11, IPO5, IPO7, IPO8, IRAK2, IREB2, ITCH, ITGA1, ITGB3, ITSN2, JAK1, JMJD1C, JMY, KAT2B, KATNAL1, KBTBD6, KBTBD7, KCNB1, KCNC3, KCNIP4, KCNJ13, KCNJ3, KCNRG, KCNT2, KCTD18, KCTD20, KCTD3, KCTD9, KDM1B, KDM3A, KDM3B, KDM4C, KDM5A, KDM5C, KDM6A, KIAA0586, KIAA1143, KIAA1586, KIAA1958, KIDINS220, KIF13A, KIF16B, KIF1B, KIF21A, KIF27, KIF2A, KIF3A, KIF5B, KLF12, KLF3, KLHL11, KLHL13, KLHL20, KLHL24, KLHL27, KLHL28, KLHL5, KLHL8, KLHL9, KPNA3, KPNA4, KPNA5, KPNA6, KRABD2, KRAS, KRIT1, KRR1, KSR1, KTN1, LAMP2, LANCL1, LAPTM4A, LATS1, LATS2, LBR, LCOR, LDHAL6A, LDHAL6B, LEMD3, LEPROT, LGALS8, LGR4, LIG4, LIMD1, LIMS1, LIMS3, LIN52, LIN54, LIPA, LIX1L, LMBR1, LMBRD2, LMLN, LMO7, LMTK2, LNPEP, LPGAT1, LPP, LRBA, LRCH1, LRCH3, LRIG2, LRIG3, LRP10, LRP6, LRRC40, LRRC58, LRRFIP1, LRRTM2, LSM11, LTB4R2, LTN1, LYRM7, LYSMD3, LYST, MAB21L3, MACF1, MAGI1, MAGI3, MAGT1, MALT1, MAML1, MAN1A1, MAN1A2, MAN2A1, MANSC1, MAP3K1, MAP3K2, MAP3K7, MAP3K9, MAP4K3, MAP4K5, MAPK1, MAPK14, MAPK6, MAPK8, MAPRE1, MARS2, MARVELD2, MAST4, MAT2B, MATCAP2, MATR3, MBD5, MBLAC2, MBNL3, MBTD1, MBTPS2, MCFD2, MCM3AP, MCM9, MCMBP, MCPH1, MDC1, MDN1, MED1, MED12, MED13, MED13L, MED14, MED17, MED21, MED23, MED28, METAP2, METTL14, METTL8, MEX3C, MFAP3, MFHAS1, MFN1, MFSD1, MFSD11, MGA, MGAT5, MIA2, MIB1, MICAL2, MID2, MIER1, MIER3, MIS18BP1, MKLN1, MLANA, MLLT10, MMGT1, MON2, MORC3, MORC4, MORF4L1, MOSPD2, MPHOSPH8, MPHOSPH9, MPZL2, MPZL3, MSH3, MSI2, MSL1, MSL2, MSMP, MTF1, MTF2, MTM1, MTMR1, MTMR12, MTMR3, MTMR6, MTMR7, MTMR9, MTPAP, MTPN, MTR, MTRR, MTX3, MYCBP2, MYLK4, MYNN, MYO5B, MYO6, MYO9A, MYSM1, N4BP2, NAA15, NAA16, NAA25, NAA30, NAA35, NAA50, NAB1, NAF1, NAPG, NBAS, NBEAL1, NBPF1, NBPF10, NBPF11, NBPF14, NBPF9, NCAPD3, NCBP1, NCK1, NCKAP1, NCOA1, NCOA2, NCOA3, NCOA6, NDUFS1, NECAP1, NEDD1, NEDD4, NEK1, NEK10, NEK4, NEK7, NEMF, NET1, NEU3, NF1, NFAT5, NFATC2, NFIC, NFKB1, NFXL1, NFYA, NHLRC2, NHLRC3, NHSL2, NID1, NIPA1, NIPAL1, NIPBL, NIPSNAP3B, NKTR, NMD3, NNAT, NOC3L, NOLC1, NOM1, NOMO3, NOP14, NOS1AP, NOTCH2, NPAT, NPHP3, NR1D2, NR2C2, NR3C1, NR6A1, NRIP1, NSD1, NSF, NSRP1, NSUN3, NT5C2, NTN3, NUDT21, NUFIP2, NUP153, NUP155, NUP160, NUP188, NUP54, NUP98, OMP, ONECUT1, OPA1, ORC2, OSBPL11, OSBPL8, OSTM1, OTUD3, OTUD4, OTUD7A, OXSR1, P2RX7, P2RY4, PACRGL, PAFAH1B1, PAK2, PAN3, PANK3, PANX1, PAPOLA, PAPOLG, PAPPA2, PAQR3, PARP4, PATL1, PAWR, PBRM1, PCF11, PCGF5, PCM1, PCMTD2, PCNP, PCNT, PCYT1A, PDCD6IP, PDE12, PDE4DIP, PDE6C, PDPK1, PDPR, PDS5A, PDS5B, PDZD2, PDZD8, PEAK1, PEG3, PEX1, PEX26, PEX5L, PGAP1, PGBD4, PGGT1B, PGM2, PHC3, PHF12, PHF2, PHF20, PHF3, PHF6, PHIP, PHLPP2, PIAS1, PIAS2, PIBF1, PIGA, PIGK, PIGM, PIGN, PIGO, PIGW, PIK3C2A, PIK3C3, PIK3CA, PIK3CB, PIK3R1, PIK3R4, PIKFYVE, PIP5K1A, PJA1, PJA2, PKD2L2, PKDREJ, PKN2, PKP2, PLAA, PLAGL2, PLBD2, PLEKHA1, PLEKHA3, PLEKHA5, PLEKHA7, PLEKHA8, PLEKHM3, PLIN3, PLOD2, PLS1, PLS3, PMS1, PMS2, PNISR, PNPLA8, PNPT1, POFUT3, POFUT4, POGLUT1, POLH, POLK, POLR1A, POLR1B, POLR2A, PP2D1, PPAT, PPFIA1, PPFIA2, PPIG, PPIL4, PPIP5K2, PPM1D, PPM1L, PPP1CB, PPP1R12A, PPP1R15B, PPP1R2, PPP2R5E, PPP3R1, PPP4R2, PPP6R3, PPTC7, PRDM10, PRDM2, PREPL, PRKAA1, PRKAR1A, PRKAR2A, PRKD3, PROX1, PROX2, PRP4K, PRPF18, PRPF38B, PRPF40A, PRPF8, PRPS1, PRPS2, PRR14L, PRRC1, PRRC2C, PRRG1, PSAP, PSD3, PSIP1, PSMD11, PSMD12, PSME4, PTAR1, PTBP2, PTCD2, PTCH1, PTER, PTPN1, PTPN11, PTPN4, PTPN9, PTPRG, PTPRK, PUM1, PUM2, PURA, PURB, PUS7L, PWWP2A, PXK, PYROXD1, QKI, QNG1, QSER1, RAB10, RAB11A, RAB11FIP2, RAB18, RAB1A, RAB21, RAB22A, RAB2B, RAB30, RAB35, RAB3GAP1, RAB3GAP2, RAB5A, RAB6A, RAB7A, RABGAP1, RABGAP1L, RABL3, RAD17, RAD50, RAD54L2, RAI14, RALGAPA1, RALGAPB, RALGPS2, RANBP2, RANBP9, RAPGEF2, RAPGEF6, RASA1, RASA2, RASAL2, RASEF, RB1, RBAK, RBBP5, RBBP6, RBBP8, RBFOX2, RBM12, RBM12B, RBM18, RBM25, RBM26, RBM27, RBM33, RBM43, RBM44, RBM7, RC3H1, RC3H2, RCAN3, RCBTB1, RCOR1, RDX, RECQL, REEP3, REL, REST, REV1, REV3L, RFC1, RFK, RFX3, RFX7, RGL4, RGP1, RHBDD1, RHOBTB3, RHOT1, RHPN2, RICTOR, RIF1, RIMOC1, RLF, RLIM, RMI1, RNASEH1, RNF111, RNF115, RNF138, RNF14, RNF141, RNF168, RNF19A, RNF2, RNF20, RNF38, RNF6, RNFT1, RNGTT, RNMT, RNPC3, ROCK1, ROCK2, RORA, RP2, RPAP2, RPAP3, RPE, RPGR, RPGRIP1L, RPL7L1, RPRD1A, RPRD2, RPS6KA3, RPS6KA5, RPS6KB1, RRAGC, RSBN1, RSBN1L, RSF1, RSPH3, RSPRY1, RSRC1, RSRC2, RSU1, RTF1, RUFY2, RYR3, SACK1G, SACM1L, SACS, SAMD4B, SAMD8, SAMHD1, SAXO6, SBF2, SBNO1, SCAF11, SCAF4, SCAF8, SCAI, SCAMP1, SCAMP2, SCAPER, SCFD2, SCN8A, SCRN3, SCYL2, SCYL3, SDAD1, SEC22B, SEC23A, SEC23B, SEC23IP, SEC24A, SEC31A, SECISBP2L, SEL1L, SENP2, SENP5, SENP6, SENP7, SERAC1, SERBP1, SERINC3, SERINC5, SERTAD2, SESN3, SETD1B, SETD2, SETD5, SETX, SF3A1, SF3B1, SFPQ, SHANK2, SHISA9, SHOC2, SHPRH, SIKE1, SIN3A, SIRAL1, SIRT1, SKIC3, SKIL, SKP2, SLAIN2, SLC10A5, SLC10A6, SLC10A7, SLC11A2, SLC16A7, SLC16A8, SLC17A5, SLC24A1, SLC25A40, SLC25A46, SLC2A13, SLC30A1, SLC30A4, SLC30A5, SLC30A6, SLC30A7, SLC30A9, SLC35A3, SLC35A5, SLC35B3, SLC35E3, SLC35F5, SLC38A7, SLC38A9, SLC39A10, SLC39A6, SLC3A1, SLC44A1, SLC5A3, SLC5A4, SLC67A2, SLC9A7, SLK, SLMAP, SLTM, SMAD2, SMAD4, SMAD5, SMARCA5, SMARCAD1, SMC1A, SMC3, SMC5, SMCHD1, SMG1, SMG8, SMNDC1, SMURF2, SMYD4, SNAPC3, SNRNP200, SNRNP48, SNX12, SNX13, SNX18, SNX19, SNX2, SNX30, SNX4, SOAT1, SOCS4, SOCS5, SON, SOS1, SOS2, SP1, SP2, SP3, SP4, SPAG1, SPAG9, SPAST, SPATA13, SPATA31G1, SPATC1, SPDYE5, SPECC1L, SPEN, SPG11, SPICE1, SPIN1, SPIN3, SPOPL, SPTB, SPTBN1, SPTLC2, SPTY2D1, SRBD1, SRCAP, SREBF2, SREK1, SRFBP1, SRP54, SRP72, SRPK2, SRRM1, SRSF1, SRSF10, SRSF11, SRSF2, SS18, SSH1, STAG1, STAG2, STAM, STAM2, STARD3NL, STARD4, STK4, STON2, STOX2, STRN, STRN3, STT3B, STX17, STXBP3, STXBP5, SUCLA2, SUCNR1, SUGP2, SVIL, SYDE2, SYNJ1, SYNJ2, SYNJ2BP, SYNRG, TAB3, TACC1, TADA2A, TAF1, TAF13, TAF1A, TAF1B, TAF1D, TAF3, TAF4, TAF5L, TAF8, TAF9B, TAOK1, TAOK2, TAOK3, TAS2R10, TAS2R4, TAS2R5, TBC1D12, TBC1D23, TBC1D5, TBC1D8B, TBCCD1, TBCEL, TBK1, TCEANC, TCEANC2, TCERG1, TCF12, TCF20, TCP11L1, TCP11L2, TEAD1, TECPR1, TET2, TET3, TEX2, TFAM, TFDP1, TGFBR2, TGFBRAP1, TGOLN2, THAP1, THAP2, THAP6, THOC2, THRAP3, THSD7A, THUMPD1, TIFA, TIPARP, TIRAP, TJP1, TLK1, TLN1, TM2D1, TM9SF2, TM9SF3, TMED2, TMED4, TMED7, TMED7-TICAM2, TMED8, TMEM106B, TMEM131, TMEM161B, TMEM167A, TMEM167B, TMEM170A, TMEM181, TMEM184C, TMEM185A, TMEM212, TMEM33, TMEM38A, TMEM38B, TMEM39A, TMEM67, TMF1, TMLHE, TMOD3, TMPPE, TMTC1, TMTC3, TMTC4, TMX1, TMX3, TMX4, TNFRSF10A, TNKS, TNKS2, TNPO1, TNRC6B, TNS3, TOP1, TOP2B, TOPORS, TOR1AIP1, TP53BP1, TP53BP2, TPH1, TPP2, TRAF6, TRAK2, TRAPPC10, TRAPPC8, TRIM23, TRIM33, TRIM44, TRIM56, TRIO, TRIP11, TRIP12, TRMT11, TRNT1, TRPM7, TRRAP, TRUB1, TSHZ1, TSLIG2, TSLIG3A, TSLIG3B, TSPYL4, TSSK4, TTBK2, TTC14, TTC17, TTC21B, TTC22, TTC28, TTC3, TTC33, TTLL5, TTLL7, TTN, TUBGCP3, TUBGCP4, TUBGCP5, TWF1, TXLNA, TXLNG, TXNDC16, TYW3, TYW5, U2SURP, UBA3, UBA6, UBE2E1, UBE2K, UBE3A, UBE4A, UBFD1, UBLCP1, UBN1, UBN2, UBP1, UBQLN1, UBQLN2, UBR1, UBR2, UBR3, UBR4, UBXN4, UBXN7, UEVLD, UFM1, UGCG, UGGT2, UGT2A3, UHMK1, UHRF2, UPF2, UPRT, URB1, URB2, USP13, USP14, USP16, USP24, USP25, USP28, USP32, USP33, USP34, USP36, USP37, USP42, USP45, USP46, USP49, USP53, USP8, USP9X, USPL1, UTP14C, UTP15, UTP20, UTRN, VEZF1, VEZT, VKORC1L1, VMAC, VN1R1, VPS13A, VPS13C, VPS13D, VPS35, VPS36, VPS37A, VPS41, VPS4B, VTI1A, WAC, WBP11, WDFY1, WDR11, WDR19, WDR26, WDR3, WDR31, WDR35, WDR36, WDR43, WDR44, WDR47, WDR48, WDR7, WDR82, WIPF2, WNK1, WNT9B, WRN, WWC2, XIAP, XPO4, XPO7, XRCC4, XRN1, XRN2, YAP1, YES1, YIPF5, YIPF6, YLPM1, YME1L1, YOD1, YTHDC1, YTHDC2, YWHAB, YY1, YY2, ZBED3, ZBED4, ZBED6, ZBTB1, ZBTB10, ZBTB11, ZBTB2, ZBTB20, ZBTB26, ZBTB33, ZBTB34, ZBTB35, ZBTB37, ZBTB38, ZBTB39, ZBTB41, ZBTB43, ZBTB44, ZBTB5, ZBTB6, ZBTB8A, ZC3H12C, ZC3H13, ZC3H15, ZC3H6, ZC3H7A, ZC3HAV1, ZC3HAV1L, ZCCHC4, ZCCHC9, ZDHHC17, ZDHHC20, ZEB1, ZFC3H1, ZFHX3, ZFP30, ZFP37, ZFP91, ZFP92, ZFR, ZFX, ZFYVE16, ZFYVE9, ZIM2, ZKSCAN1, ZMPSTE24, ZMYM1, ZMYM2, ZMYM4, ZMYM5, ZMYM6, ZMYND11, ZNF12, ZNF121, ZNF124, ZNF134, ZNF136, ZNF141, ZNF146, ZNF148, ZNF155, ZNF17, ZNF175, ZNF180, ZNF189, ZNF217, ZNF221, ZNF222, ZNF223, ZNF224, ZNF225, ZNF227, ZNF229, ZNF230, ZNF234, ZNF235, ZNF236, ZNF24, ZNF253, ZNF254, ZNF256, ZNF260, ZNF264, ZNF280C, ZNF280D, ZNF281, ZNF283, ZNF284, ZNF285, ZNF286A, ZNF292, ZNF304, ZNF318, ZNF326, ZNF329, ZNF333, ZNF33A, ZNF33B, ZNF350, ZNF354B, ZNF354C, ZNF366, ZNF37A, ZNF383, ZNF396, ZNF397, ZNF407, ZNF41, ZNF417, ZNF418, ZNF420, ZNF426, ZNF429, ZNF432, ZNF441, ZNF445, ZNF45, ZNF451, ZNF460, ZNF461, ZNF470, ZNF484, ZNF493, ZNF500, ZNF507, ZNF510, ZNF518A, ZNF527, ZNF528, ZNF529, ZNF543, ZNF548, ZNF550, ZNF551, ZNF562, ZNF566, ZNF567, ZNF568, ZNF569, ZNF570, ZNF571, ZNF573, ZNF582, ZNF583, ZNF585A, ZNF585B, ZNF587, ZNF594, ZNF597, ZNF606, ZNF608, ZNF609, ZNF613, ZNF614, ZNF615, ZNF616, ZNF618, ZNF621, ZNF624, ZNF627, ZNF641, ZNF646, ZNF649, ZNF654, ZNF660, ZNF664, ZNF674, ZNF678, ZNF689, ZNF697, ZNF699, ZNF70, ZNF704, ZNF713, ZNF717, ZNF721, ZNF736, ZNF749, ZNF765, ZNF772, ZNF773, ZNF774, ZNF776, ZNF778, ZNF780B, ZNF782, ZNF785, ZNF791, ZNF800, ZNF808, ZNF81, ZNF813, ZNF829, ZNF841, ZNF844, ZNF850, ZNF91, ZNF92, ZNG1B, ZRANB2, ZRANB3, ZSCAN12, ZSCAN29, ZW10, ZXDA, ZXDB, ZZZ3
Column: Table2.xlsx-Table_S2-2-Unnamed_10

Genes (1919): AAK1, AASDH, AASDHPPT, ABCA1, ABCB10, ABCE1, ABHD13, ABHD3, ABI1, ABL1, ABL2, ACAP2, ACBD3, ACER2, ACSL3, ACTR2, ACTR3, ACVR1, ADAM10, ADAM17, ADAM21, ADAM9, ADAR, ADAT1, ADNP, ADNP2, AEBP2, AFF1, AFF3, AFF4, AFTPH, AGFG1, AGGF1, AGPAT5, AGPS, AHCTF1, AHCYL2, AHNAK, AHR, AIRIM, AK7, AKAP10, AKAP11, AKAP12, AKAP13, AKAP6, AKAP9, AKIRIN1, ALG10, ALG10B, ALG11, ALKBH8, ALMS1, ALOX12, ALS2, AMIGO1, ANAPC1, ANKAR, ANKFY1, ANKHD1, ANKHD1-EIF4EBP3, ANKIB1, ANKRA2, ANKRD11, ANKRD12, ANKRD13C, ANKRD17, ANKRD26, ANKRD28, ANKRD31, ANKRD36, ANKRD36B, ANKRD40, ANKRD42, ANKRD50, ANKRD6, ANO6, AP1AR, AP2B1, AP3B1, AP3M1, AP4E1, APAF1, APC, API5, APPBP2, APPL1, APPL2, AQR, ARB2A, ARCN1, ARF4, ARFGAP3, ARFGEF2, ARHGAP12, ARHGAP21, ARHGAP29, ARHGAP32, ARHGAP42, ARHGAP5, ARHGEF12, ARID1A, ARID1B, ARID2, ARID4A, ARID4B, ARIH1, ARK2N, ARL1, ARL10, ARL13B, ARL5A, ARL5B, ARL6, ARL8B, ARMC8, ARMCX5, ARRDC3, ARSK, ASB14, ASB7, ASCC1, ASCC3, ASH1L, ASNSD1, ASXL2, ATAD1, ATAD2B, ATE1, ATF1, ATF2, ATF6, ATF7, ATF7IP, ATG2B, ATG4C, ATL3, ATM, ATP11A, ATP11B, ATP13A3, ATP2B1, ATP2B4, ATP2C1, ATP6AP2, ATP6V0A2, ATP6V1A, ATP7A, ATP8B1, ATP9A, ATP9B, ATR, ATRX, ATXN1, ATXN1L, ATXN7, AVL9, B3GNT2, B4GALT6, BACH1, BAG5, BARD1, BAZ1A, BAZ1B, BAZ2A, BAZ2B, BBS10, BBS9, BBX, BCL2L11, BCLAF1, BCOR, BDP1, BHLHA15, BIRC2, BIRC6, BLTP1, BLTP3A, BLTP3B, BLZF1, BMI1, BMP2K, BMPR1A, BMPR2, BPTF, BRAF, BRCA2, BRCC3, BRD10, BRD2, BRD3, BRMS1L, BROX, BRPF3, BRWD1, BRWD3, BTAF1, BTBD1, BTBD3, BTBD7, BTBD8, C10orf95, C11orf42, C11orf58, C1GALT1C1, C1QL3, C2CD3, C2orf69, C3orf38, C5orf15, C5orf22, C5orf24, CAB39, CALM2, CALU, CAMK1D, CAMSAP1, CAND1, CANX, CAP1, CAPN7, CAPRIN1, CAPZA2, CARD8, CASD1, CASP8AP2, CBL, CBLL1, CCAR1, CCDC121, CCDC126, CCDC18, CCDC39, CCDC47, CCDC50, CCDC7, CCDC82, CCDC88A, CCDC91, CCNDBP1, CCNG1, CCNI, CCNT1, CCNT2, CCP110, CCPG1, CD2AP, CD46, CD82, CDC14A, CDC27, CDC42BPA, CDC42BPB, CDC5L, CDC73, CDK12, CDK14, CDK17, CDK19, CDK8, CDKL5, CDKN2AIP, CDV3, CDYL2, CEBPZ, CEP104, CEP120, CEP135, CEP170, CEP192, CEP290, CEP350, CEP44, CEP63, CEP76, CEP97, CGGBP1, CHD1, CHD2, CHD6, CHD8, CHD9, CHM, CHMP1B, CHMP2B, CHMP5, CHUK, CIC, CLASP1, CLASP2, CLCN3, CLCN4, CLDN20, CLINT1, CLIP1, CLOCK, CLTC, CNN3, CNOT1, CNOT6L, CNOT7, CNTF, CNTRL, COG3, COG6, COL27A1, COMMD10, COMMD3-BMI1, COPA, COPB1, COPB2, COPS2, COPS4, COX15, CPEB2, CPEB4, CPNE8, CPSF2, CPSF6, CREB1, CREBBP, CREBZF, CRHR1, CRK, CRKL, CRY1, CSDE1, CSNK1A1, CSNK1G3, CSRNP3, CSTF2T, CTDSPL2, CTNNB1, CTNND1, CTR9, CUL2, CUL4A, CUL4B, CUL5, CWC22, CWF19L2, CXXC4, CYB5R4, CYB5R5, CYFIP1, DAAM1, DAZAP2, DCAF10, DCAF12, DCAF16, DCAF17, DCBLD1, DCK, DCLRE1A, DCP1A, DCTN4, DCUN1D1, DDHD2, DDI2, DDR2, DDX17, DDX18, DDX21, DDX3X, DDX42, DDX46, DDX47, DDX52, DDX59, DDX6, DEGS1, DENND1B, DENND2C, DENND4A, DENND4C, DENND5B, DEPDC4, DGKH, DHX15, DHX29, DHX36, DHX8, DHX9, DIAPH2, DICER1, DIDO1, DIP2A, DIP2B, DIS3, DIS3L, DLD, DLEU7, DLG1, DMXL1, DMXL2, DNAAF2, DNAJB14, DNAJB7, DNAJC13, DNAJC27, DNAJC3, DOCK4, DOCK5, DOCK7, DPP8, DPY19L1, DPY19L3, DR1, DRD5, DSC2, DSG2, DSP, DST, DTWD2, DUSP11, DYM, DYNC1I2, DYNC1LI1, DYNC1LI2, DYNLL2, DYNLT3, DYRK1A, EAF1, EBLN2, EDEM3, EEA1, EEF2K, EFCAB7, EGFR, EGLN1, EHD4, EIF1AX, EIF2AK2, EIF2AK3, EIF2S1, EIF3A, EIF3C, EIF3CL, EIF3J, EIF4A2, EIF4G2, EIF4G3, EIF5A2, ELF1, ELF2, ELK4, ELOVL5, ELP4, EME2, EML4, ENOX2, ENPP4, ENTPD4, ENTPD7, EP300, EP400, EPC1, EPC2, EPG5, EPM2AIP1, EPS15L1, EPS8, ERAP1, ERC1, ERCC4, ERCC6, ERGIC2, ERI1, ERLEC1, ERN1, ERV3-1, ESCO1, ESF1, ESYT2, ETNK1, ETV3, EVI5, EXOC2, EXOC5, EXOC6, EXOC6B, EXOC8, EYA3, FAABTP, FAM114A2, FAM120C, FAM135A, FAM13B, FAM161B, FAM168A, FAM186A, FAM199X, FAM76B, FAN1, FASTKD2, FASTKD5, FAT1, FBXL14, FBXL17, FBXL3, FBXO11, FBXO28, FBXO30, FBXO34, FBXO38, FBXO48, FBXO5, FBXO9, FBXW11, FBXW2, FBXW8, FCHO2, FEM1B, FER, FGD6, FICD, FIGN, FIP1L1, FKBP14, FKBP5, FKTN, FLG, FLG2, FNBP1L, FNDC3A, FNDC3B, FNDC9, FNIP1, FNIP2, FOXJ3, FOXN2, FOXN3, FOXO3, FOXO3B, FPGT, FPGT-TNNI3K, FRK, FRMD3, FRMPD2, FRRS1, FRS2, FRYL, FSD1L, FTO, FUBP1, FUBP3, FYCO1, FYTTD1, G2E3, G3BP1, G3BP2, GAB1, GAB2, GABPA, GABRR2, GAL3ST2, GALNT1, GAN, GANC, GAPDHS, GAPVD1, GART, GAS2L3, GATAD2B, GCC2, GCNT4, GDF7, GDI2, GEMIN5, GFM1, GFM2, GFPT1, GIGYF2, GK3, GK5, GLCCI1, GLCE, GLUD2, GMCL1, GMEB1, GMFB, GNA11, GNAI3, GNAQ, GNL3L, GNRHR, GOLGA4, GOLGB1, GOLIM4, GOLPH3, GON4L, GOPC, GORAB, GPATCH2, GPATCH8, GPHRB, GPM6B, GPR135, GPR157, GPR75, GPRASP3, GPRIN3, GREB1L, GSK3B, GTF2A1, GTF2H1, GTF2H3, GTF2I, GTF3C3, GTF3C4, GTPBP8, GUF1, GXYLT1, GYG1, GZF1, HACE1, HAUS6, HCFC2, HDAC4, HEATR1, HEATR3, HEATR5A, HEATR5B, HECTD1, HECTD2, HELB, HELZ, HERC1, HERC2, HERC3, HFE, HIP1, HIPK1, HIPK2, HIPK3, HIVEP1, HIVEP2, HMBOX1, HMG20A, HMGXB4, HNF4G, HNRNPA2B1, HNRNPH2, HNRNPK, HOMER1, HOOK3, HP1BP3, HS2ST1, HS3ST3B1, HSPA13, HSPA4L, HSPA8, HSPA9, HUS1, HUWE1, HYCC1, HYCC2, IDE, IFT70A, IGF2R, IKZF4, IKZF5, IL6ST, IMPACT, IMPG1, IMPG2, ING3, INO80, INO80D, INTS2, INTS7, IPMK, IPO11, IPO5, IPO7, IPO8, IRAK2, IREB2, ITCH, ITGA1, ITGB3, ITSN2, JAK1, JMJD1C, JMY, KAT2B, KATNAL1, KBTBD6, KBTBD7, KCNB1, KCNC3, KCNIP4, KCNJ13, KCNJ3, KCNRG, KCNT2, KCTD18, KCTD20, KCTD3, KCTD9, KDM1B, KDM3A, KDM3B, KDM4C, KDM5A, KDM5C, KDM6A, KIAA0586, KIAA1143, KIAA1586, KIAA1958, KIDINS220, KIF13A, KIF16B, KIF1B, KIF21A, KIF27, KIF2A, KIF3A, KIF5B, KLF12, KLF3, KLHL11, KLHL13, KLHL20, KLHL24, KLHL27, KLHL28, KLHL5, KLHL8, KLHL9, KPNA3, KPNA4, KPNA5, KPNA6, KRABD2, KRAS, KRIT1, KRR1, KSR1, KTN1, LAMP2, LANCL1, LAPTM4A, LATS1, LATS2, LBR, LCOR, LDHAL6A, LDHAL6B, LEMD3, LEPROT, LGALS8, LGR4, LIG4, LIMD1, LIMS1, LIMS3, LIN52, LIN54, LIPA, LIX1L, LMBR1, LMBRD2, LMLN, LMO7, LMTK2, LNPEP, LPGAT1, LPP, LRBA, LRCH1, LRCH3, LRIG2, LRIG3, LRP10, LRP6, LRRC40, LRRC58, LRRFIP1, LRRTM2, LSM11, LTB4R2, LTN1, LYRM7, LYSMD3, LYST, MAB21L3, MACF1, MAGI1, MAGI3, MAGT1, MALT1, MAML1, MAN1A1, MAN1A2, MAN2A1, MANSC1, MAP3K1, MAP3K2, MAP3K7, MAP3K9, MAP4K3, MAP4K5, MAPK1, MAPK14, MAPK6, MAPK8, MAPRE1, MARS2, MARVELD2, MAST4, MAT2B, MATCAP2, MATR3, MBD5, MBLAC2, MBNL3, MBTD1, MBTPS2, MCFD2, MCM3AP, MCM9, MCMBP, MCPH1, MDC1, MDN1, MED1, MED12, MED13, MED13L, MED14, MED17, MED21, MED23, MED28, METAP2, METTL14, METTL8, MEX3C, MFAP3, MFHAS1, MFN1, MFSD1, MFSD11, MGA, MGAT5, MIA2, MIB1, MICAL2, MID2, MIER1, MIER3, MIS18BP1, MKLN1, MLANA, MLLT10, MMGT1, MON2, MORC3, MORC4, MORF4L1, MOSPD2, MPHOSPH8, MPHOSPH9, MPZL2, MPZL3, MSH3, MSI2, MSL1, MSL2, MSMP, MTF1, MTF2, MTM1, MTMR1, MTMR12, MTMR3, MTMR6, MTMR7, MTMR9, MTPAP, MTPN, MTR, MTRR, MTX3, MYCBP2, MYLK4, MYNN, MYO5B, MYO6, MYO9A, MYSM1, N4BP2, NAA15, NAA16, NAA25, NAA30, NAA35, NAA50, NAB1, NAF1, NAPG, NBAS, NBEAL1, NBPF1, NBPF10, NBPF11, NBPF14, NBPF9, NCAPD3, NCBP1, NCK1, NCKAP1, NCOA1, NCOA2, NCOA3, NCOA6, NDUFS1, NECAP1, NEDD1, NEDD4, NEK1, NEK10, NEK4, NEK7, NEMF, NET1, NEU3, NF1, NFAT5, NFATC2, NFIC, NFKB1, NFXL1, NFYA, NHLRC2, NHLRC3, NHSL2, NID1, NIPA1, NIPAL1, NIPBL, NIPSNAP3B, NKTR, NMD3, NNAT, NOC3L, NOLC1, NOM1, NOMO2, NOMO3, NOP14, NOS1AP, NOTCH2, NPAT, NPHP3, NR1D2, NR2C2, NR3C1, NR6A1, NRIP1, NSD1, NSF, NSRP1, NSUN3, NT5C2, NTN3, NUDT21, NUFIP2, NUP153, NUP155, NUP160, NUP188, NUP54, NUP98, OMP, ONECUT1, OPA1, ORC2, OSBPL11, OSBPL8, OSTM1, OTUD3, OTUD4, OTUD7A, OXSR1, P2RX7, P2RY4, PACRGL, PAFAH1B1, PAK2, PAN3, PANK3, PANX1, PAPOLA, PAPOLG, PAPPA2, PAQR3, PARP4, PATL1, PAWR, PBRM1, PCF11, PCGF5, PCM1, PCMTD2, PCNP, PCNT, PCYT1A, PDCD6IP, PDE12, PDE4DIP, PDE6C, PDPK1, PDPR, PDS5A, PDS5B, PDZD2, PDZD8, PEAK1, PEG3, PEX1, PEX26, PEX5L, PGAP1, PGBD4, PGGT1B, PGM2, PHC3, PHF12, PHF2, PHF20, PHF3, PHF6, PHIP, PHLPP2, PIAS1, PIAS2, PIBF1, PIGA, PIGK, PIGM, PIGN, PIGO, PIGW, PIK3C2A, PIK3C3, PIK3CA, PIK3CB, PIK3R1, PIK3R4, PIKFYVE, PIP5K1A, PJA1, PJA2, PKD2L2, PKDREJ, PKN2, PKP2, PLAA, PLAGL2, PLBD2, PLEKHA1, PLEKHA3, PLEKHA5, PLEKHA7, PLEKHA8, PLEKHM3, PLIN3, PLOD2, PLS1, PLS3, PMS1, PMS2, PNISR, PNPLA8, PNPT1, POFUT3, POFUT4, POGLUT1, POLH, POLK, POLR1A, POLR1B, POLR2A, PP2D1, PPAT, PPFIA1, PPFIA2, PPIG, PPIL4, PPIP5K2, PPM1D, PPM1L, PPP1CB, PPP1R12A, PPP1R15B, PPP1R2, PPP2R5E, PPP3R1, PPP4R2, PPP6R3, PPTC7, PRDM10, PRDM2, PREPL, PRKAA1, PRKAR1A, PRKAR2A, PRKD3, PROX1, PROX2, PRP4K, PRPF18, PRPF38B, PRPF40A, PRPF8, PRPS1, PRPS2, PRR14L, PRRC1, PRRC2B, PRRC2C, PRRG1, PSAP, PSD3, PSIP1, PSMD11, PSMD12, PSME4, PTAR1, PTBP2, PTCD2, PTCH1, PTER, PTPN1, PTPN11, PTPN4, PTPN9, PTPRG, PTPRK, PUM1, PUM2, PURA, PURB, PUS7L, PWWP2A, PXK, PYROXD1, QKI, QNG1, QSER1, RAB10, RAB11A, RAB11FIP2, RAB18, RAB1A, RAB21, RAB22A, RAB2B, RAB30, RAB35, RAB3GAP1, RAB3GAP2, RAB5A, RAB6A, RAB7A, RABGAP1, RABGAP1L, RABL3, RAD17, RAD50, RAD54L2, RAI14, RALGAPA1, RALGAPB, RALGPS2, RANBP2, RANBP9, RAPGEF2, RAPGEF6, RASA1, RASA2, RASAL2, RASEF, RB1, RBAK, RBBP5, RBBP6, RBBP8, RBFOX2, RBM12, RBM12B, RBM18, RBM25, RBM26, RBM27, RBM33, RBM43, RBM44, RBM7, RC3H1, RC3H2, RCAN3, RCBTB1, RCOR1, RDX, RECQL, REEP3, REL, REST, REV1, REV3L, RFC1, RFK, RFX3, RFX7, RGL4, RGP1, RHBDD1, RHOBTB3, RHOT1, RHPN2, RICTOR, RIF1, RIMOC1, RLF, RLIM, RMI1, RNASEH1, RNF111, RNF115, RNF138, RNF14, RNF141, RNF168, RNF19A, RNF2, RNF20, RNF38, RNF6, RNFT1, RNGTT, RNMT, RNPC3, ROCK1, ROCK2, RORA, RP2, RPAP2, RPAP3, RPE, RPGR, RPGRIP1L, RPL7L1, RPRD1A, RPRD2, RPS6KA3, RPS6KA5, RPS6KB1, RRAGC, RSBN1, RSBN1L, RSF1, RSPH3, RSPRY1, RSRC1, RSRC2, RSU1, RTF1, RUFY2, RYR3, SACK1G, SACM1L, SACS, SAMD4B, SAMD8, SAMHD1, SAXO6, SBF2, SBNO1, SCAF11, SCAF4, SCAF8, SCAI, SCAMP1, SCAMP2, SCAPER, SCFD2, SCN8A, SCRN3, SCYL2, SCYL3, SDAD1, SEC22B, SEC23A, SEC23B, SEC23IP, SEC24A, SEC31A, SECISBP2L, SEL1L, SENP2, SENP5, SENP6, SENP7, SERAC1, SERBP1, SERINC3, SERINC5, SERTAD2, SESN3, SETD1B, SETD2, SETD5, SETX, SF3A1, SF3B1, SFPQ, SHANK2, SHISA9, SHOC2, SHPRH, SIKE1, SIN3A, SIRAL1, SIRT1, SKIC3, SKIL, SKP2, SLAIN2, SLC10A5, SLC10A6, SLC10A7, SLC11A2, SLC16A7, SLC16A8, SLC17A5, SLC24A1, SLC25A40, SLC25A46, SLC2A13, SLC30A1, SLC30A4, SLC30A5, SLC30A6, SLC30A7, SLC30A9, SLC35A3, SLC35A5, SLC35B3, SLC35E3, SLC35F5, SLC38A7, SLC38A9, SLC39A10, SLC39A6, SLC3A1, SLC44A1, SLC5A3, SLC5A4, SLC67A2, SLC9A7, SLK, SLMAP, SLTM, SMAD2, SMAD4, SMAD5, SMARCA5, SMARCAD1, SMC1A, SMC3, SMC5, SMCHD1, SMG1, SMG8, SMNDC1, SMURF2, SMYD4, SNAPC3, SNRNP200, SNRNP48, SNX12, SNX13, SNX18, SNX19, SNX2, SNX30, SNX4, SOAT1, SOCS4, SOCS5, SON, SOS1, SOS2, SP1, SP2, SP3, SP4, SPAG1, SPAG9, SPAST, SPATA13, SPATA31G1, SPATC1, SPDYE5, SPECC1L, SPEN, SPG11, SPICE1, SPIN1, SPIN3, SPOPL, SPTB, SPTBN1, SPTLC2, SPTY2D1, SRBD1, SRCAP, SREBF2, SREK1, SRFBP1, SRP54, SRP72, SRPK2, SRRM1, SRSF1, SRSF10, SRSF11, SRSF2, SS18, SSH1, STAG1, STAG2, STAM, STAM2, STARD3NL, STARD4, STK4, STON2, STOX2, STRN, STRN3, STT3B, STX17, STXBP3, STXBP5, SUCLA2, SUCNR1, SUGP2, SVIL, SYDE2, SYNJ1, SYNJ2, SYNJ2BP, SYNRG, TAB3, TACC1, TADA2A, TAF1, TAF13, TAF1A, TAF1B, TAF1D, TAF3, TAF4, TAF5L, TAF8, TAF9B, TAOK1, TAOK2, TAOK3, TAS2R10, TAS2R14, TAS2R4, TAS2R5, TBC1D12, TBC1D23, TBC1D5, TBC1D8B, TBCCD1, TBCEL, TBK1, TCEANC, TCEANC2, TCERG1, TCF12, TCF20, TCP11L1, TCP11L2, TEAD1, TECPR1, TET2, TET3, TEX2, TFAM, TFDP1, TGFBR2, TGFBRAP1, TGOLN2, THAP1, THAP2, THAP6, THOC2, THRAP3, THSD7A, THUMPD1, TIFA, TIPARP, TIRAP, TJP1, TLK1, TLN1, TM2D1, TM9SF2, TM9SF3, TMED2, TMED4, TMED7, TMED7-TICAM2, TMED8, TMEM106B, TMEM131, TMEM161B, TMEM167A, TMEM167B, TMEM170A, TMEM181, TMEM184C, TMEM185A, TMEM212, TMEM33, TMEM38A, TMEM38B, TMEM39A, TMEM67, TMF1, TMLHE, TMOD3, TMPPE, TMTC1, TMTC3, TMTC4, TMX1, TMX3, TMX4, TNFRSF10A, TNKS, TNKS2, TNPO1, TNRC6B, TNS3, TOP1, TOP2B, TOPORS, TOR1AIP1, TP53BP1, TP53BP2, TPH1, TPP2, TRAF6, TRAK2, TRAPPC10, TRAPPC8, TRIM23, TRIM33, TRIM44, TRIM56, TRIO, TRIP11, TRIP12, TRMT11, TRNT1, TRPM7, TRRAP, TRUB1, TSHZ1, TSLIG2, TSLIG3A, TSLIG3B, TSPYL4, TSSK4, TTBK2, TTC14, TTC17, TTC21B, TTC22, TTC28, TTC3, TTC33, TTLL5, TTLL7, TTN, TUBGCP3, TUBGCP4, TUBGCP5, TWF1, TXLNA, TXLNG, TXNDC16, TYW3, TYW5, U2SURP, UBA3, UBA6, UBE2E1, UBE2K, UBE3A, UBE4A, UBFD1, UBLCP1, UBN1, UBN2, UBP1, UBQLN1, UBQLN2, UBR1, UBR2, UBR3, UBR4, UBXN4, UBXN7, UEVLD, UFM1, UGCG, UGGT2, UGT2A3, UHMK1, UHRF2, UPF2, UPRT, URB1, URB2, USP13, USP14, USP16, USP24, USP25, USP28, USP32, USP33, USP34, USP36, USP37, USP42, USP45, USP46, USP49, USP53, USP8, USP9X, USPL1, UTP14C, UTP15, UTP20, UTRN, VEZF1, VEZT, VKORC1L1, VMAC, VN1R1, VPS13A, VPS13C, VPS13D, VPS35, VPS36, VPS37A, VPS41, VPS4B, VTI1A, WAC, WBP11, WDFY1, WDR11, WDR19, WDR26, WDR3, WDR31, WDR35, WDR36, WDR43, WDR44, WDR47, WDR48, WDR7, WDR82, WIPF2, WNK1, WNT9B, WRN, WWC2, XIAP, XPO4, XPO7, XRCC4, XRN1, XRN2, YAP1, YES1, YIPF5, YIPF6, YLPM1, YME1L1, YOD1, YTHDC1, YTHDC2, YWHAB, YY1, YY2, ZBED3, ZBED4, ZBED6, ZBTB1, ZBTB10, ZBTB11, ZBTB2, ZBTB20, ZBTB26, ZBTB33, ZBTB34, ZBTB35, ZBTB37, ZBTB38, ZBTB39, ZBTB41, ZBTB43, ZBTB44, ZBTB5, ZBTB6, ZBTB8A, ZC3H12C, ZC3H13, ZC3H15, ZC3H6, ZC3H7A, ZC3HAV1, ZC3HAV1L, ZCCHC4, ZCCHC9, ZDHHC17, ZDHHC20, ZEB1, ZFC3H1, ZFHX3, ZFP30, ZFP37, ZFP91, ZFP92, ZFR, ZFX, ZFYVE16, ZFYVE9, ZIM2, ZKSCAN1, ZMPSTE24, ZMYM1, ZMYM2, ZMYM4, ZMYM5, ZMYM6, ZMYND11, ZNF117, ZNF12, ZNF121, ZNF124, ZNF134, ZNF136, ZNF141, ZNF146, ZNF148, ZNF155, ZNF17, ZNF175, ZNF180, ZNF189, ZNF217, ZNF221, ZNF222, ZNF223, ZNF224, ZNF225, ZNF227, ZNF229, ZNF230, ZNF234, ZNF235, ZNF236, ZNF24, ZNF253, ZNF254, ZNF256, ZNF260, ZNF264, ZNF280C, ZNF280D, ZNF281, ZNF283, ZNF284, ZNF285, ZNF286A, ZNF292, ZNF304, ZNF318, ZNF326, ZNF329, ZNF333, ZNF33A, ZNF33B, ZNF350, ZNF354B, ZNF354C, ZNF366, ZNF37A, ZNF383, ZNF396, ZNF397, ZNF407, ZNF41, ZNF417, ZNF418, ZNF420, ZNF426, ZNF429, ZNF432, ZNF441, ZNF445, ZNF45, ZNF451, ZNF460, ZNF461, ZNF470, ZNF484, ZNF493, ZNF500, ZNF507, ZNF510, ZNF518A, ZNF527, ZNF528, ZNF529, ZNF543, ZNF548, ZNF550, ZNF551, ZNF562, ZNF566, ZNF567, ZNF568, ZNF569, ZNF570, ZNF571, ZNF573, ZNF582, ZNF583, ZNF585A, ZNF585B, ZNF587, ZNF594, ZNF597, ZNF606, ZNF608, ZNF609, ZNF613, ZNF614, ZNF615, ZNF616, ZNF618, ZNF621, ZNF624, ZNF627, ZNF641, ZNF646, ZNF649, ZNF654, ZNF660, ZNF664, ZNF674, ZNF678, ZNF689, ZNF697, ZNF699, ZNF70, ZNF704, ZNF713, ZNF717, ZNF721, ZNF736, ZNF749, ZNF765, ZNF772, ZNF773, ZNF774, ZNF776, ZNF778, ZNF780B, ZNF782, ZNF785, ZNF791, ZNF800, ZNF808, ZNF81, ZNF813, ZNF829, ZNF841, ZNF844, ZNF850, ZNF91, ZNF92, ZNG1B, ZRANB2, ZRANB3, ZSCAN12, ZSCAN29, ZW10, ZXDA, ZXDB, ZZZ3
Column: Table2.xlsx-Table_S2-2-Unnamed_11

Paper: PMC11649653 (part 13 of 19)
